Paper: PMC10962122
Gene lists read by software from the paper's tables and supplementary files (Rummagene). Names were converted to human gene symbols, whatever the organism studied; row order is not kept.

Column: JCMM-28-e18255-s001.xlsx-Table_S10-Unnamed_2
Genes (40): GFM1 ADGRG7 CEP15 SLC41A3 POMZP3 HM13 CACNG6 CACNA2D4 NEIL2 HEATR6 RPS26 CKB TRAF3IP2 GPX4 CNN2 GNB5 MYL6 MFSD1 SVBP TRMT61A NIT2 TOR3A ESYT1 OCIAD2 MCM6 ABCA7 RASIP1 SMARCC2 PSME4 LMF1 TMEM41B TFG SLC24A3 BTAF1 ZDHHC11 KLC1 TBCE BAG5 BLK FAM167A
